Paper: PMC9941065 (part 2 of 2)
Gene lists read by software from the paper's tables and supplementary files (Rummagene). Names were converted to human gene symbols, whatever the organism studied; row order is not kept.

Column: mmc2.xlsx-TS_proto-onco_Y-kin_pathol-Table_S1_Mass-spectrometry_proteome_related_to_Figure_3
Caption: (Figure S4A). The CMX proteome was grouped based on the biological function of proteins (**Table S1**)  Table S1. Mass-spec proteome category, related to Figure 3
Genes (271): AAAS ABI1 ABI2 ABL1 ABR ABRACL ACD AFDN AFF1 AKT1 ALMS1 AMMECR1 APCDD1 APPL1 APPL2 ARAF ASPM ASPSCR1 ATRX BCAR1 BCAS2 BCCIP BCL7A BCL7B BCL7C BICRA BIRC5 BOP1 BRAT1 BRCA1 BRCA2 BRCC3 BRI3BP BRMS1 BUD23 CAGE1 CASC3 CBL CBLL1 CCM2 CDV3 CEP43 CFDP1 CFHR5 CLEC20A CLN6 CLPTM1L CRK CRKL CRYBG2 CSK CUX1 CYLD DAD1 DEK DENND2B DGCR2 DIAPH3 DIRAS2 DLG1 DLG3 DOCK1 DPCD EIPR1 ELK1 ENTR1 ERBB2 ERBB3 ESS2 ETHE1 FANCD2 FANCE FANCG FANCI FAU FLVCR1 FRG1 FRK FXR1 FXR2 GFUS GGNBP2 GLIPR2 GOLM2 HCFC2 HDHD5 HID1 HIP1R HPS5 HRAS HYPK IBTK JUNB JUND KRAS LATS1 LLGL1 LLGL2 LLPH LMTK2 LYN LZTS2 MAFF MAFG MAFK MAGED1 MAGED2 MAX MAZ MCC MCTS1 MELTF MEN1 MET MGA MIA2 MIA3 MLC1 MLF2 MLLT1 MLLT10 MLLT6 MMAA MMAB MOSPD1 MOSPD2 MOSPD3 MRPL58 MRTFA MTA1 MTA2 MTA3 MTUS1 MYBL2 NAIP NDN NF1 NHS NIPA1 NIPSNAP2 NOP53 NPAT NPC2 NSD2 NSD3 NTPCR OCRL OFD1 OGA OPA1 OS9 OVCA2 PALB2 PARK7 PAWR PKD2 PML PNKD PNMA2 PPFIA1 PRCC PRNP PSEN1 PTK2 PTK7 PTP4A1 PTP4A2 PTPMT1 PTPN23 PTPRU PTTG1 PTTG1IP RAB5C RAB8A RABIF RAC1 RAC2 RAC3 RAF1 RALA RALB RAN RAP1A RAP1B RAP1GDS1 RAP2B RASA1 RB1 RBBP4 RBBP5 RBBP6 RBBP7 RBBP8 RBL1 RBL2 RCC1L REL RELA RHOA RHOG RLF RP2 RP9 RPGRIP1 RRAS RRAS2 RREB1 RSU1 SAAL1 SART1 SART3 SBDS SCAI SERF2 SET SETMAR SHB SHC1 SKI SKIL SLA2 SLX4IP SND1 SPAG1 SPART SPG7 SPRYD7 SRC SRCIN1 SS18 SS18L1 SSB SSNA1 SSX2IP ST13 ST14 ST18 STOML2 TACSTD2 TCOF1 TES TFG TFPT THADA TNFRSF10A TNFRSF10B TP53BP1 TP53BP2 TP53I11 TP53I3 TP73 TPD52 TPD52L1 TPD52L2 TPT1 TSC1 TSC2 TSG101 TSSC4 TYK2 TYRO3 UTP25 UTP4 VAV2 WASL WFS1 WTAP XPA XPC YES1 ZNRD2

Column: mmc2.xlsx-Ub_sign-Table_S1_Mass-spectrometry_proteome_related_to_Figure_3
Caption: (Figure S4A). The CMX proteome was grouped based on the biological function of proteins (**Table S1**)  Table S1. Mass-spec proteome category, related to Figure 3
Genes (324): AMFR ANKIB1 ARIH1 ARIH2 ASCC2 AUP1 BAP1 BARD1 BAZ1A BAZ1B BSPRY CAND1 CLINT1 CRBN CUL1 CUL2 CUL3 CUL4A CUL4B CUL5 DCAF12L1 DCAF13 DCAF16 DCAF5 DCAF7 DCAF8 DCUN1D1 DCUN1D3 DCUN1D5 DDA1 DDRGK1 DPF1 DPF2 DTL DTX2 DTX3L EPN1 EPN2 FBXL17 FBXL18 FBXL20 FBXL6 FBXO11 FBXO22 FBXO28 FBXO3 FBXO38 FBXO46 FBXO5 FBXO7 FBXW11 FEM1B HECTD1 HECTD3 HERC1 HERC2 HERC4 HERPUD1 HUWE1 IMPACT ISG15 ITCH JADE2 LRSAM1 LTN1 MGRN1 MID1 MKRN2 MSL1 MSL2 MSL3 N4BP2 N4BP2L2 NAE1 NDFIP1 NEDD1 NEDD4 NEDD4L NPLOC4 OTUB1 OTUD4 OTUD6B OTULIN PCGF1 PCGF2 PEDS1-UBE2V1 PEX10 PEX12 PEX14 PHRF1 PICALM PSMA1 PSMA2 PSMA3 PSMA4 PSMA5 PSMA6 PSMA7 PSMB1 PSMB2 PSMB3 PSMB4 PSMB5 PSMB6 PSMB7 PSMB8 PSMB9 PSMC1 PSMC2 PSMC3 PSMC4 PSMC5 PSMC6 PSMD1 PSMD10 PSMD11 PSMD12 PSMD13 PSMD14 PSMD2 PSMD3 PSMD4 PSMD5 PSMD6 PSMD7 PSMD8 PSMD9 PSME1 PSME2 PSME3 PSME4 PSMF1 PSMG1 PSMG2 PSMG4 RAD18 RBX1 RC3H1 RING1 RLIM RNF10 RNF112 RNF113A RNF114 RNF121 RNF123 RNF126 RNF135 RNF138 RNF14 RNF168 RNF169 RNF170 RNF181 RNF187 RNF2 RNF20 RNF213 RNF214 RNF25 RNF40 RNF5 RNF6 RNF7 RSPRY1 RWDD4 RYBP SAE1 SENP1 SENP2 SENP3 SENP5 SENP6 SENP7 SHPRH SPOP SPOPL SQSTM1 STUB1 SUMO1 SUMO2 SUMO3 SYVN1 TMUB1 TMUB2 TRIM14 TRIM16 TRIM2 TRIM24 TRIM25 TRIM26 TRIM27 TRIM28 TRIM3 TRIM32 TRIM33 TRIM37 TRIM4 TRIM56 U2SURP UBA1 UBA2 UBA3 UBA5 UBA6 UBAC2 UBAP2 UBAP2L UBASH3B UBE2C UBE2D3 UBE2E1 UBE2E2 UBE2E3 UBE2G1 UBE2G2 UBE2I UBE2J1 UBE2J2 UBE2K UBE2L3 UBE2M UBE2N UBE2O UBE2Q1 UBE2R2 UBE2S UBE2T UBE2V1 UBE2V2 UBE2Z UBE3A UBE3C UBE4A UBE4B UBFD1 UBIAD1 UBL3 UBL4A UBL5 UBLCP1 UBN1 UBN2 UBQLN1 UBQLN2 UBQLN4 UBR2 UBR4 UBR5 UBR7 UBTD1 UBXN1 UBXN4 UBXN6 UBXN7 UBXN8 UCHL3 UCHL5 UFC1 UFD1 UFM1 UHRF1 UHRF2 UIMC1 UQCC1 UQCC2 UQCC3 UQCR10 UQCR11 UQCRQ USP1 USP10 USP12 USP13 USP14 USP15 USP16 USP17L1 USP17L10 USP17L11 USP17L12 USP17L13 USP17L15 USP17L17 USP17L18 USP17L19 USP17L20 USP17L21 USP17L22 USP17L24 USP17L25 USP17L26 USP17L27 USP17L28 USP17L29 USP17L3 USP17L30 USP17L5 USP19 USP20 USP22 USP24 USP25 USP3 USP30 USP33 USP34 USP36 USP37 USP39 USP4 USP42 USP43 USP47 USP48 USP5 USP7 USP8 USP9X UTY WWP1 WWP2 XIAP ZNRF2

Column: mmc2.xlsx-Recep_Sign_Cell_cycl_Adapt_prot-Table_S1_Mass-spectrometry_proteome_related_to_Figure_3
Caption: (Figure S4A). The CMX proteome was grouped based on the biological function of proteins (**Table S1**)  Table S1. Mass-spec proteome category, related to Figure 3
Genes (760): AATF ABTB3 ACIN1 ADGB ADGRE5 ADNP AGTRAP AIDA AIFM1 AIFM2 AIG1 AIP AMOTL2 ANAPC1 ANAPC10 ANAPC16 ANAPC2 ANAPC4 ANAPC5 ANAPC7 API5 APIP ARHGAP1 ARHGAP10 ARHGAP11A ARHGAP12 ARHGAP17 ARHGAP21 ARHGAP26 ARHGAP27 ARHGAP32 ARHGAP33 ARHGAP35 ARHGAP5 ARHGAP8 ARHGDIA ARHGEF1 ARHGEF11 ARHGEF12 ARHGEF16 ARHGEF18 ARHGEF2 ARHGEF39 ARHGEF40 ARHGEF5 ARHGEF7 ARNT ARRB1 ARRB2 ATG16L1 ATG2A ATG2B ATG3 ATG4B ATG5 ATG7 ATG9A ATRN AVEN AXIN1 BABAM1 BABAM2 BAD BAG2 BAG3 BAG4 BAG5 BAG6 BAK1 BANP BAX BBC3 BCAP29 BCAP31 BCL2L1 BCL2L12 BCL2L13 BCLAF1 BCOR BCORL1 BCR BECN1 BID BMPR1A BNIP1 BNIP3L BRDT BTBD9 BUB1 BUB1B BUB3 BYSL C2CD2 C2CD2L C2CD5 CAAP1 CAB39 CAB39L CABIN1 CACNG6 CACYBP CADPS CADPS2 CALCOCO2 CALN1 CAMSAP1 CAMSAP2 CAMSAP3 CANT1 CAPRIN1 CARHSP1 CARMIL1 CASK CASP8AP2 CCAR1 CCAR2 CCDC12 CCDC124 CCDC127 CCDC134 CCDC137 CCDC154 CCDC174 CCDC175 CCDC18 CCDC186 CCDC22 CCDC25 CCDC33 CCDC40 CCDC43 CCDC47 CCDC50 CCDC51 CCDC59 CCDC6 CCDC85B CCDC85C CCDC86 CCDC88C CCDC9 CCDC90B CCDC97 CCN2 CCNA2 CCNB1 CCNB2 CCNC CCNE2 CCNH CCNK CCNL1 CCNL2 CCNT1 CCNT2 CCNY CCP110 CCPG1 CD14 CD151 CD276 CD2AP CD2BP2 CD36 CD44 CD46 CD47 CD55 CD58 CD59 CD63 CD74 CD81 CD9 CD99 CDC123 CDC16 CDC20 CDC23 CDC26 CDC27 CDC37 CDC40 CDC42 CDC42EP1 CDC42EP2 CDC42EP4 CDC5L CDC6 CDC7 CDC73 CDCA2 CDCA3 CDCA5 CDCA7 CDCA7L CDCA8 CDK1 CDK2AP1 CDK5RAP1 CDK5RAP2 CDK5RAP3 CDKAL1 CDKN1B CDKN2AIP CENATAC CENPU CENPV CFAP410 CGREF1 CHAMP1 CHCHD2 CHCHD3 CHCHD4 CHCHD6 CHD1 CHD2 CHD3 CHD4 CHEK1 CHERP CHP1 CHRNE CHTF18 CHUK CIAPIN1 CIB1 CINP CIRBP CIZ1 CLEC16A CLSPN CNBD2 CNIH4 CNNM2 CNNM3 CNNM4 CNPY2 CNPY3 CNTLN CNTRL CNTROB COMMD10 COMMD4 COMMD9 COPS2 COPS3 COPS4 COPS5 COPS6 COPS7A COPS7B COPS8 CPNE1 CPNE2 CPNE3 CPPED1 CRABP2 CRACR2A CRACR2B CRAMP1 CREB1 CREBBP CREM CRLF3 CST3 CSTA CSTB CTNNAL1 CTNNBL1 CWF19L1 CWF19L2 CXADR CXCL16 CXCL3 CXCL5 CYLC1 DAAM1 DAP3 DAXX DBI DCDC2 DEPDC1B DIABLO DIAPH1 DIAPH2 DIDO1 DOCK5 DOCK6 DOCK7 DOCK9 DRG1 DRG2 DVL1 DVL2 EBAG9 ECSIT ECT2 EFCAB14 EFHD2 EFNA1 EFNB1 EGFR EI24 ELP1 EPHA1 EPHA2 EPHA7 EPHB2 EPHB3 EPHB4 EPS15 EPS15L1 EPS8 ERBIN ERICH5 ERRFI1 ESRRA EVI5 F11R FAF1 FAF2 FAS FGD3 FGD4 FGFBP1 FGFRL1 FHL2 FHL3 FRS2 FUNDC2 FZD6 FZR1 G3BP1 G3BP2 GABARAPL2 GADD45GIP1 GAPVD1 GAS2L3 GCA GCOM1 GDA GDF15 GDI1 GDI2 GFER GHITM GIT1 GIT2 GMEB1 GMEB2 GMFB GMPR2 GMPS GNA11 GNA12 GNA13 GNAI1 GNAI2 GNAI3 GNAQ GNAS GNB1 GNB2 GNG12 GNG5 GNL1 GNL2 GNL3 GNL3L GPHRA GPHRB GPN1 GPR108 GPR180 GPR39 GPRC5C GPRIN1 GPRIN2 GPS1 GPSM2 GRB2 GRB7 GRM1 GRN GRWD1 GSPT1 GSPT2 GTPBP1 GTPBP10 GTPBP2 GTPBP4 GTPBP6 GTSE1 GUF1 HDGF HDGFL2 HDGFL3 HEXIM1 HEXIM2 HGS HIF1AN HIGD1A HIGD2A HMMR HYOU1 IFI30 IFI35 IFIT2 IFITM2 IFITM3 IFNGR1 IFT54 IGBP1 IGF1R IGF2BP2 IGF2BP3 IGF2R IGHMBP2 IGSF3 IK IKBIP IKBKB IL18 ILF2 ILF3 INCENP ING1 ING2 INSR IQGAP2 IQGAP3 IRF2 IRF2BP1 IRF2BP2 IRF3 IRGQ IRS2 ITPR1 ITPR2 ITPR3 JRKL KTN1 LBR LCN2 LCOR LDLR LENG1 LENG8 LENG9 LETM1 LRCH1 LRCH4 LRIF1 LRP10 LRP2 LRP4 LRP6 LRP8 LRPAP1 LRRC1 LRRC40 LRRC41 LRRC47 LRRC57 LRRC59 LRRC75A LRRIQ1 LSR LTBP1 LYAR LYRM4 LYRM7 M6PR MAD1L1 MAD2L1 MAD2L1BP MADD MANF MCF2L MCUB MEAK7 MFGE8 MIDEAS MIEN1 MIS18BP1 MIX23 MKI67 MORC2 MORC3 MORC4 MPHOSPH10 MPHOSPH6 MPHOSPH8 MPHOSPH9 MPLKIP MRFAP1 MST1R MTBP MTCL2 MYADM MYBBP1A MYCBP MYCBP2 MYDGF NCDN NCLN NCR3LG1 NCS1 NCSTN NDE1 NDRG1 NDRG2 NDRG3 NECAB2 NECTIN2 NENF NEO1 NET1 NFATC2IP NGRN NHLRC2 NHSL1 NID2 NIF3L1 NIN NIPSNAP1 NKAP NKRF NKTR NLE1 NLRC3 NLRP13 NLRP2 NLRX1 NMI NMRAL1 NOA1 NOB1 NOTCH2 NR2C1 NR2C2 NR2F6 NUDC NUDCD1 NUDCD2 NUMB NUMBL NXN OCIAD1 OCIAD2 ODAD3 ODAD4 OGFR OIP5 OLR1 OPHN1 OR11H4 OR13H1 OR4K3 OR52J3 OR5AC2 OR6N2 OSTF1 OXR1 PAK1IP1 PALM3 PCM1 PCNP PCNT PDCD10 PDCD11 PDCD2L PDCD4 PDCD5 PDCD6 PDCD6IP PDCD7 PEF1 PGRMC1 PGRMC2 PHB1 PIBF1 PLAUR PLPBP PLRG1 PMF1 POGZ POLR1G POTEE PROCR PROSER2 PRR12 PRR15L PRR36 PTGFRN PTMA PVR QRICH1 QSER1 RACK1 RALGAPB RAP2C RAPGEF1 RAPGEF5 RAPGEF6 RAPH1 RARG RASAL2 RASSF1 RASSF7 RBPJ RCC1 RCE1 REEP4 REEP5 RELL1 REPS1 RER1 RGN RGS10 RGS3 RHEB RHOF RHOT1 RHOT2 RIC8A RIOX2 ROCK2 ROMO1 ROR1 RRAGB RRAGC RTKN RXRA RXRB RYR1 S100A14 S100A16 S100PBP S1PR5 SARAF SASH1 SAV1 SBF1 SCARB1 SCARB2 SDF4 SFN SH2D3A SH2D4A SH3BGRL SH3BGRL3 SH3BP1 SH3BP4 SH3D19 SH3GL1 SH3GLB1 SH3GLB2 SH3KBP1 SH3PXD2B SHCBP1 SHKBP1 SHOC2 SHROOM2 SIGIRR SIKE1 SIPA1 SKP1 SORL1 SORT1 SOS1 SOS2 SRA1 SRPRA SSR1 SSR3 SSR4 STAM STAM2 STAP2 STIM2 STRN3 STRN4 STX2 SYAP1 SYT7 SYTL1 SYTL2 SYTL4 TANC1 TANK TAS2R42 TBL1XR1 TESC TEX10 TEX264 TEX30 TGFB1 THRAP3 TIMELESS TIPRL TMBIM6 TMEM9B TMPO TNIP1 TOLLIP TPRN TRABD TRAF2 TRAF3 TRAF4 TRAIP TRAP1 TREML2 TRIP10 TRIP11 TRIP12 TRIP13 TRIP4 TRIP6 TSPY10 TSPY2 TSPY3 TSPY4 TSPY8 TTC13 TTC14 TTC17 TTC19 TTC21B TTC27 TTC33 TTC39C TTC5 TTC7A TTC8 TTC9 TULP3 TXLNA TXLNG UACA ULBP2 URGCP UTS2 VAC14 VANGL1 VSNL1 VWDE WLS WNT10B WNT6 XPR1 YJU2 ZFHX3 ZFP36L1 ZNG1A ZNG1E ZNG1F ZNHIT2

Column: mmc2.xlsx-Kinase_P-atase_Inh_Sub-Table_S1_Mass-spectrometry_proteome_related_to_Figure_3
Caption: (Figure S4A). The CMX proteome was grouped based on the biological function of proteins (**Table S1**)  Table S1. Mass-spec proteome category, related to Figure 3
Genes (257): AAK1 ACP1 ACP2 ACP6 ACYP1 ADK AK2 AK4 AKAP1 AKAP11 AKAP12 AKAP13 AKAP17A AKAP5 AKAP8 AKAP8L AKAP9 ALPK2 ARPP19 AURKA BMP2K CDC42BPA CDC42BPB CDC42BPG CDK10 CDK11A CDK12 CDK13 CDK16 CDK17 CDK2 CDK4 CDK5 CDK6 CDK7 CDK8 CDK9 CIT CKMT1B CKS1B CLK1 CLK2 CLK3 CNEP1R1 COQ8A COQ8B CSNK1A1 CSNK1D CSNK1E CSNK1G1 CSNK1G2 CSNK1G3 CSNK2A1 CSNK2A2 CSNK2B CTDP1 CTDSP1 CTDSPL CTDSPL2 DAPK3 DCK DCTPP1 DGKQ DOK1 DTYMK DUSP11 DUSP12 DUSP3 DUT DYRK1A DYRK4 ENSA EYA3 FASTKD2 FASTKD5 GAK GCN1 GRK2 GRK6 ILK ILKAP INPP5A INPP5B INPPL1 ITPA ITPK1 JAK1 KIDINS220 MAGI1 MAGI3 MAP2K1 MAP2K2 MAP2K4 MAP3K3 MAP3K5 MAP3K7 MAP4K3 MAP4K4 MAP4K5 MAPK1 MAPK10 MAPK13 MAPK14 MAPK15 MAPK3 MAPK8IP3 MAPK9 MAPKAPK3 MAPKAPK5 MARCKS MARK2 MARK3 MASTL MELK MINK1 MLKL MNAT1 MOB1A MOB2 NCK1 NEK2 NEK5 NEK7 NEK9 NME1 NME3 NUCKS1 OXSR1 PAK1 PAK2 PAK4 PAK6 PALD1 PASK PBK PDK1 PDK3 PDPK1 PEAK1 PGAM5 PHACTR2 PHACTR4 PI4KA PI4KB PIK3C2A PIK3C3 PIP4K2A PKMYT1 PKN2 PKN3 PLK1 PLPP6 PPM1A PPM1B PPM1G PPME1 PPP1CA PPP1CB PPP1CC PPP1R10 PPP1R11 PPP1R12A PPP1R12C PPP1R13B PPP1R13L PPP1R14B PPP1R14C PPP1R16A PPP1R2 PPP1R21 PPP1R26 PPP1R35 PPP1R7 PPP1R8 PPP1R9A PPP1R9B PPP2CA PPP2R1A PPP2R1B PPP2R2A PPP2R5A PPP2R5C PPP2R5D PPP2R5E PPP3CA PPP3CB PPP3CC PPP3R1 PPP4C PPP4R1 PPP4R2 PPP4R3A PPP5C PPP6C PPP6R1 PPP6R2 PPP6R3 PRKAA1 PRKAB1 PRKAB2 PRKACA PRKAG1 PRKAR1A PRKAR2A PRKCA PRKCI PRKCSH PRKCZ PRKD2 PRKDC PRKG1 PRKRA PSPH PTEN PTPA PTPN1 PTPN11 PTPN12 PTPN13 PTPN14 PTPN2 PTPN3 PTPN6 PTPN9 PTPRF PTPRG PTPRJ PTPRK PTPRR PTPRS RIOK1 RIOK2 RIPK1 ROCK1 RPS6KA4 SIK3 SLK SRPK1 SRPK2 SSU72 STK11IP STK24 STK26 STK3 STK35 STK39 STRAP TIGAR TNIK TP53RK TRIB1 TTK TYMP VRK1 VRK2 WNK1 WNK3

Column: mmc2.xlsx-RNA_synth_degr_regul-Table_S1_Mass-spectrometry_proteome_related_to_Figure_3
Caption: (Figure S4A). The CMX proteome was grouped based on the biological function of proteins (**Table S1**)  Table S1. Mass-spec proteome category, related to Figure 3
Genes (646): ABHD14A-ACY1 ABT1 ADNP2 AEBP2 AFF4 AGO1 AGO2 AHCTF1 AQR ASCL2 ASXL1 ASXL2 ATF1 ATF2 ATF6 ATF6B ATF7 ATF7IP ATN1 ATP5MF-PTCD1 BACH1 BCL11A BCL2L2-PABPN1 BDP1 BICRAL BIVM-ERCC5 BPTF BRD2 BRF1 BTAF1 BTF3 BTF3L4 BUB1B-PAK6 BUD13 BUD31 CASZ1 CBFB CC2D1A CC2D1B CDX2 CEBPB CEBPG CEBPZ CELF1 CELF2 CIC CIRSR CLASRP CLOCK CLP1 CNBP CNOT1 CNOT10 CNOT11 CNOT2 CNOT3 CNOT4 CNOT7 CNOT8 CNOT9 COMMD3-BMI1 CORO7-PAM16 CPSF1 CPSF2 CPSF3 CPSF4 CPSF6 CPSF7 CRTC3 CSTF1 CSTF2 CSTF2T CSTF3 CTBP1 CTBP2 CTCF CTR9 CUX2 DBR1 DCP1A DDX1 DDX10 DDX3X DDX5 DDX6 DHX15 DHX8 DHX9 DISP2 DR1 E2F3 E2F6 E2F7 E4F1 EAF1 EAPP EDC3 EDC4 EDF1 EDRF1 EEF1AKMT4-ECE2 EFTUD2 EGR1 EHF ELF1 ELF2 ELF3 ELF4 ELL ELOA ELOB ELOC ENY2 EPC1 EPC2 ESF1 ESRP1 ESRP2 FHAD1 FOSL1 FOSL2 FOXA1 FOXJ2 FOXJ3 FOXK1 FOXK2 FOXO3 FOXP1 FOXP4 GABPA GATA2 GATA6 GATAD1 GATAD2A GATAD2B GCFC2 GIGYF2 GRHL2 GTF2B GTF2E1 GTF2E2 GTF2F1 GTF2F2 GTF2H1 GTF2H2 GTF2H2C GTF2H2C_2 GTF2H3 GTF2H4 GTF2I GTF2IRD1 GTF3C1 GTF3C2 GTF3C3 GTF3C4 GTF3C5 GTF3C6 HBS1L HLTF HMGA1 HMGB1 HMGB2 HMGB3 HMGN1 HMGN2 HNF1B HNF4A HOMEZ HOXA10 HOXA13 HOXB6 HOXB7 HOXB8 HOXB9 HSF1 HSPE1-MOB4 ICE2 INTS11 ISY1-RAB43 IWS1 JARID2 KANSL1 KANSL2 KANSL3 KLF16 KLF4 KLF5 L3MBTL2 L3MBTL3 LAGE3 LEF1 LEO1 LIN54 LIN9 LRPPRC LRRFIP1 LRRFIP2 LSM1 LSM12 LSM14A LSM14B LSM2 LSM3 LSM4 LSM5 LSM6 LSM7 LSM8 MAML1 MBNL1 MBNL2 MEAF6 MED1 MED10 MED11 MED12 MED13 MED13L MED14 MED15 MED16 MED17 MED20 MED23 MED24 MED25 MED27 MED29 MED31 MED4 MED7 MED9 MEMO1 MLX MNT MNX1 MORF4L1 MORF4L2 MOV10 MPND MRGBP MRTFB MTF2 MTREX MYT1L NAB2 NACC1 NCAPD2 NCAPD3 NCAPG NCAPG2 NCAPH NCBP2 NCBP3 NCOA2 NCOA3 NCOA5 NCOA6 NCOA7 NCOR1 NCOR2 NEDD8-MDP1 NELFA NELFB NELFCD NELFE NFAT5 NFIA NFIB NFIC NFIL3 NFIX NFKB1 NFKB2 NFKBIL1 NFRKB NFX1 NFXL1 NFYA NFYB NFYC NOAZFP NOC2L NONO NR2C2AP NR2F1 NR2F2 NRDE2 NRF1 NSD1 NSRP1 NUFIP1 NUFIP2 PABPC1 PABPC4 PABPN1 PAF1 PAIP1 PALM2AKAP2 PATL1 PATZ1 PAX6 PAX9 PAXBP1 PAXIP1 PBX1 PBX2 PBXIP1 PCBP1 PCBP2 PCF11 PCID2 PDX1 PELO PELP1 PHB2 PHC3 PHF10 PHF12 PHF14 PHF19 PHF20 PHF20L1 PHF21A PHF23 PHF3 PHF5A PHF6 PHF8 PIAS1 PIAS2 PIAS4 PIH1D1 PKNOX1 PNO1 POLR1F POLR1H POLR3D POU2F1 PPAN-P2RY11 PQBP1 PRDM10 PRDM15 PRDM2 PREB PRP4K PRPF18 PRPF19 PRPF3 PRPF31 PRPF38A PRPF38B PRPF4 PRPF40A PRPF6 PRPF8 PSIP1 PSPC1 PTGES3L-AARSD1 PYGO2 PYM1 RAI1 RAI14 RCOR1 RECQL4 RECQL5 REST REV3L RFX1 RFX2 RFX3 RFX5 RFXAP RHOBTB3 RHPN2 RPL17-C18orf32 RPL36A-HNRNPH2 RPRD1A RPRD1B RPRD2 RPS10-NUDT3 RRP1 RRP12 RRP15 RRP1B RRP36 RRP7A RRP8 RRP9 RTF1 RUNX1 RUNX2 RUVBL1 RUVBL2 SAFB2 SAP130 SAP18 SAP30 SAP30BP SAP30L SBNO1 SCML2 SETX SGF29 SIN3A SIN3B SIRT1 SIRT3 SIRT5 SIRT6 SIRT7 SLBP SLTM SMAD1 SMAD2 SMAD3 SMAD4 SMAD5 SMG8 SMG9 SOX9 SP1 SP100 SP2 SP3 SPEN SPTY2D1 SREBF2 SRFBP1 SRRT SSRP1 STAT1 STAT2 STAT3 STAU1 SUB1 SUDS3 SUPT16H SUPT20H SUPT4H1 SUPT5H SUPT7L SYMPK SYNJ2BP-COX16 TADA1 TADA2A TADA2B TADA3 TAF1 TAF10 TAF12 TAF2 TAF4 TAF4B TAF5 TAF6 TAF7 TAF9 TAX1BP1 TAX1BP3 TBP TBX3 TCEA1 TCERG1 TCF12 TCF20 TCF25 TCF3 TCF7L2 TEAD1 TEAD3 TEAD4 TEFM TENT4B TFAM TFAP2A TFAP4 TFB1M TFB2M TFCP2 TFCP2L1 TFDP1 TFE3 TGIF1 TMED7-TICAM2 TMF1 TONSL TPTEP2-CSNK1E TSC22D4 TSLIG1 TTF1 TTF2 TUT7 UBP1 UBTF UPF1 USF1 USF2 VEZF1 WDFY1 WDHD1 WRAP53 YAP1 YBX1 YY1 YY2 ZBED6 ZBTB10 ZBTB11 ZBTB14 ZBTB17 ZBTB2 ZBTB21 ZBTB33 ZBTB35 ZBTB38 ZBTB4 ZBTB40 ZBTB44 ZBTB7A ZBTB9 ZC2HC1A ZC3H10 ZC3H11A ZC3H13 ZC3H14 ZC3H15 ZC3H18 ZC3H4 ZC3H6 ZC3H7B ZC3H8 ZC3HAV1 ZC3HAV1L ZC3HC1 ZCCHC10 ZCCHC8 ZCRB1 ZDHHC17 ZDHHC18 ZDHHC20 ZDHHC3 ZDHHC5 ZDHHC8 ZFAND3 ZFAND5 ZFAND6 ZFC3H1 ZFP36 ZFP91 ZFPL1 ZFR ZFX ZFYVE16 ZFYVE19 ZFYVE21 ZFYVE9 ZGPAT ZGRF1 ZHX1 ZHX2 ZHX3 ZKSCAN1 ZKSCAN4 ZKSCAN8 ZMAT2 ZMAT3 ZMAT5 ZMIZ2 ZMYM1 ZMYM2 ZMYM3 ZMYM4 ZMYND11 ZMYND8 ZNF106 ZNF143 ZNF148 ZNF185 ZNF207 ZNF217 ZNF219 ZNF221 ZNF24 ZNF274 ZNF276 ZNF280C ZNF280D ZNF281 ZNF292 ZNF318 ZNF326 ZNF346 ZNF362 ZNF367 ZNF384 ZNF385A ZNF407 ZNF414 ZNF428 ZNF443 ZNF462 ZNF469 ZNF496 ZNF507 ZNF511 ZNF516 ZNF518A ZNF574 ZNF579 ZNF592 ZNF593 ZNF597 ZNF598 ZNF609 ZNF618 ZNF622 ZNF629 ZNF638 ZNF644 ZNF646 ZNF652 ZNF654 ZNF687 ZNF692 ZNF706 ZNF710 ZNF711 ZNF740 ZNF787 ZNF800 ZNF827 ZNF830 ZNF831 ZNF844 ZNF888 ZNHIT1 ZNHIT3 ZNHIT6 ZPR1 ZRANB2 ZRSR2 ZSCAN25 ZSCAN29 ZZEF1 ZZZ3

Column: mmc2.xlsx-RNA_binding-Table_S1_Mass-spectrometry_proteome_related_to_Figure_3
Caption: (Figure S4A). The CMX proteome was grouped based on the biological function of proteins (**Table S1**)  Table S1. Mass-spec proteome category, related to Figure 3
Genes (359): A1CF AAR2 AFG2A AFG2B ANP32A ANP32B ANP32E APOBEC3B APOBEC3C ATXN2 ATXN2L ATXN7 ATXN7L1 ATXN7L3 BZW1 BZW2 CACTIN CHTOP CRNKL1 CSDE1 CWC15 CWC22 CWC25 CWC27 DAZAP1 DDX17 DDX18 DDX19A DDX19B DDX20 DDX21 DDX23 DDX24 DDX27 DDX28 DDX31 DDX39A DDX39B DDX3Y DDX41 DDX42 DDX46 DDX47 DDX49 DDX50 DDX51 DDX52 DDX54 DDX55 DDX56 DEAF1 DGCR8 DHX16 DHX29 DHX30 DHX33 DHX34 DHX35 DHX36 DHX37 DHX38 DHX40 DHX57 DKC1 DZIP1L EBNA1BP2 ELAVL1 ERAL1 EWSR1 EXOSC10 EXOSC9 FASTKD4 FIP1L1 FLYWCH2 FMR1 FUBP1 FUBP3 FUS FYTTD1 GAR1 GLE1 GPANK1 GPATCH1 GPATCH3 GPATCH4 GPATCH8 GPKOW GRSF1 HABP4 HEATR1 HEATR3 HEATR5B HEATR6 HINT1 HNRNPA0 HNRNPA1 HNRNPA1L2 HNRNPA2B1 HNRNPA3 HNRNPAB HNRNPC HNRNPCL3 HNRNPCL4 HNRNPD HNRNPDL HNRNPF HNRNPH1 HNRNPH2 HNRNPH3 HNRNPK HNRNPL HNRNPLL HNRNPM HNRNPR HNRNPU HNRNPUL1 HNRNPUL2 HTATIP2 HTATSF1 IMP3 IMP4 INTS1 INTS10 INTS12 INTS2 INTS3 INTS4 INTS5 INTS6 INTS6L INTS7 INTS8 INTS9 IRX4 ISY1 KHDRBS1 KHDRBS3 KHSRP KIN KNOP1 KRI1 KRR1 LARP1 LARP1B LARP4 LARP4B LARP7 LOC102724159 LOC102724594 LUC7L LUC7L2 LUC7L3 LUZP1 LZTFL1 MAGOHB MAK16 MATR3 MBD2 MBD3 MBD6 MCRS1 MESD MEX3A MEX3C MEX3D MIER1 MIF4GD MSI1 MSI2 MTDH NCBP1 NHP2 NIP7 NOP10 NOP14 NOP16 NOP2 NOP56 NOP58 NOP9 NPM1 NUCLEOLIN NVL PA2G4 PDAP1 PNISR PODXL2 PRKRIP1 PRRC2A PRRC2B PRRC2C PTBP1 PTBP2 PTBP3 PUF60 PUM1 PUM2 PUM3 PWP2 QKI R3HCC1 RALY RALYL RAVER1 RBFOX2 RBM10 RBM12 RBM12B RBM14 RBM15 RBM15B RBM17 RBM19 RBM22 RBM23 RBM25 RBM26 RBM27 RBM28 RBM3 RBM33 RBM34 RBM39 RBM4 RBM42 RBM45 RBM47 RBM4B RBM5 RBM6 RBM7 RBM8A RBMS1 RBMS2 RBMX RBMX2 RBMXL1 RBPMS RNPC3 RNPS1 RO60 RSRC1 RSRC2 SAFB SAMD1 SAMD4A SAMD4B SCAF1 SCAF11 SCAF4 SCAF8 SECISBP2 SERBP1 SF1 SF3A1 SF3A2 SF3A3 SF3B1 SF3B2 SF3B3 SF3B4 SF3B5 SF3B6 SFPQ SFSWAP SLIRP SLU7 SMN1 SMN2 SMNDC1 SMU1 SNAPC4 SNIP1 SNRNP200 SNRNP27 SNRNP40 SNRNP48 SNRNP70 SNRPA SNRPA1 SNRPB SNRPB2 SNRPC SNRPD1 SNRPD2 SNRPD3 SNRPE SNRPF SNRPG SNRPN SNU13 SNW1 SPATA20 SPATS2 SPATS2L SRBD1 SREK1 SRRM1 SRRM2 SRSF1 SRSF10 SRSF11 SRSF2 SRSF3 SRSF4 SRSF5 SRSF6 SRSF7 SRSF8 SRSF9 STAU2 STRBP SUGP1 SUGP2 SUZ12 SYF2 SYNCRIP SZRD1 TARBP2 TARDBP TBL2 TBL3 TDRD3 TDRD7 TDRKH TFIP11 THUMPD1 THUMPD3 THYN1 TIA1 TIAL1 TOE1 TRA2A TRA2B TSN TSR1 TSR3 U2AF1 U2AF1L4 U2AF2 UTP11 UTP14A UTP15 WAC WBP11 WBP2 WBP4 WWC1 XAB2 YAF2 YBX2 YBX3 YTHDC1 YTHDC2 YTHDF1 YTHDF2 YTHDF3 YY1AP1 ZBTB48

Column: mmc2.xlsx-DNA_bind_Repl_Repair-Table_S1_Mass-spectrometry_proteome_related_to_Figure_3
Caption: (Figure S4A). The CMX proteome was grouped based on the biological function of proteins (**Table S1**)  Table S1. Mass-spec proteome category, related to Figure 3
Genes (227): AHDC1 APTX ARID1A ARID1B ARID2 ARID4A ARID4B ARID5B ASCC3 ASF1A ASF1B BAZ2A BAZ2B BEND3 BHLHA15 BLTP3A BOD1L1 BRD1 BRD3 BRD4 BRD7 BRD8 BRD9 BRPF1 BRPF3 C11orf98 CBX1 CBX2 CBX3 CBX4 CBX5 CBX6 CBX8 CDYL CGGBP1 CHD1L CHD6 CHD7 CHD8 CHD9 CTC1 CXXC1 DCAF1 DCLRE1A DDB1 DDB2 DDI2 DFFA DMAP1 DMC1 DONSON DSCC1 EED EP400 ERCC1 ERCC2 ERCC3 ERCC4 ERCC5 ERCC6 ERCC6L ERF ERH EZH2 FIGNL1 FLYWCH1 GINS1 GINS2 GINS3 GLI2 GLI3 HIRA HMCES HMGXB3 HMGXB4 HUS1 ID1 ING3 ING5 INIP INO80 INO80B INO80C INO80D INO80E JMJD1C JMJD6 KTI12 LIG1 LIG3 LRWD1 MAGOH MAU2 MBD1 MBTD1 MCM10 MCM2 MCM3 MCM3AP MCM4 MCM5 MCM6 MCM7 MCM9 MCMBP MDC1 MECP2 MLH1 MPG MRE11 MSH2 MSH3 NABP2 NAP1L1 NAP1L4 NAP1L5 NASP NBN NHEJ1 NIPBL NOC3L NSMCE3 ORC1 ORC2 ORC3 ORC4 ORC5 ORC6 PBRM1 PCNA PHF1 PHF2 PMS1 PMS2 POT1 PURA PURB PWP1 PWWP2A RAD17 RAD21 RAD23A RAD23B RAD50 RAD51AP1 RCC2 REPIN1 RFC1 RFC2 RFC3 RFC4 RFC5 RIF1 RINT1 RMI1 RMI2 RPA1 RPA2 RPA3 RSF1 RTF2 SATB2 SDE2 SETD1A SETD2 SETD3 SETD5 SETD7 SLF1 SLX4 SMARCA2 SMARCA4 SMARCB1 SMARCC1 SMARCC2 SMARCD1 SMARCD2 SMARCD3 SMARCE1 SMC1A SMC1B SMC2 SMC3 SMC4 SMC5 SMC6 SMCHD1 SMYD3 SON SPIN1 SRCAP SSBP1 STAG1 STAG2 SUPT6H TELO2 TERF2 TERF2IP TICRR TIGD2 TIGD5 TINF2 TIPIN TLE3 TNRC18 TNRC6A TNRC6B TNRC6C TOP1 TOP2A TOP2B TOP3A TOX4 TRRAP TSNAX TSPY1 TSPYL1 TTI1 WAPL WIZ XRCC1 XRCC4 XRCC5 XRCC6 YEATS2 YEATS4 YLPM1
